Source: Rummagene, which extracts columns of genes from supplementary tables. Genes are given as human symbols even where the study used another organism, and not in the table's order.

Genes (11): MYH6 TNNT1 CFH CHRNB1 FBN1 COL1A1 COL6A3 RYR1 MYH7 MYBPC1 MFN2
Column: 12864_2024_Article_10271.nxml-Table_2-Gene

Genes (7): CHRNB1 COL6A3 MYBPC1 MYH6 MFN2 TNNT1 COL1A1
Column: 12864_2024_Article_10271.nxml-Table_3-Name

Paper: PMC11040794
